Paper: PMC11718065
Source: Rummagene, which extracts columns of genes from supplementary tables. Genes are given as human symbols even where the study used another organism, and not in the table's order.

Column: 41598_2025_85214_MOESM1_ESM.pdf-8-Genes; 41598_2025_85214_MOESM1_ESM.pdf-9-Genes
Genes (5): ANO1, CCND1, GAPDH, HMBS, SDHA
